Paper: PMC12748095
Gene lists read by software from the paper's tables and supplementary files (Rummagene). Names were converted to human gene symbols, whatever the organism studied; row order is not kept.

Column: 13402_2025_1132_MOESM2_ESM.docx-0-Target
Genes (8): CTSD TFEB ATG5 BECN1 ATG7 LAMP2 CTSB LAMP1
